Paper: PMC3236847
Source: Rummagene, which extracts columns of genes from supplementary tables. Genes are given as human symbols even where the study used another organism, and not in the table's order.

Column: 1471-2105-12-S10-S4-S3.xlsx-Sheet1-genename
Caption: In the Additional File **3**  Additional File 3Drug target analysis of 154 organ-specific genes  Click here for file
Genes (34): ACTA1, ADAM33, ADH1B, ADH4, AOC3, ASS1, CASR, CD1A, CKM, CRP, CTSB, CYCS, CYP11B1, CYP17A1, FGB, FGG, FN1, FTL, GRM3, GRM8, HBA1, IAPP, IGFBP3, KCNJ1, LTF, MMP3, MPO, MUC2, POMC, PRSS1, PTH, SLC22A6, SV2A, TGM2
